Paper: PMC13786694
Gene lists read by software from the paper's tables and supplementary files (Rummagene). Names were converted to human gene symbols, whatever the organism studied; row order is not kept.

Column: 12876_2026_5377_MOESM2_ESM.docx-0-Gene_symbol
Genes (287): UBE2J1, PML, NRBF2, CREB3L1, DDX3X, UBXN4, MAP3K5, MAP3K20, EDEM3, STT3B, ERLEC1, NR1H2, FBXO6, TNFRSF10B, TARDBP, SELENON, TMEM259, FICD, RHBDD2, NHLRC1, NOD1, ATXN3, TRAF2, KCNJ8, CLU, UBXN6, NCK1, UBQLN1, BCL2L1, SERP1, RNF186, ATP2A3, FAM8A1, DNAJC10, ERP44, THBS1, EIF2AK2, ECPAS, PARP8, CALR3, UMOD, PMAIP1, DNAJB12, TMUB2, EDEM2, LRRK2, CREBZF, VAPB, SELENOK, TMCO1, TRIB3, NR1H3, SELENOS, RNF139, FCGR2B, PPP1R15B, TP53, SEL1L2, SEL1L, MBTPS1, RNFT1, NFE2L2, MAN1A2, TMTC3, MAN1B1, RNFT2, UBXN8, ATF3, CCDC47, DERL3, AQP11, DNAJC3, PRKN, CREB3L2, TMEM33, HSPA1A, YOD1, TMTC4, BBS10, EIF2AK3, RASGRF2, CCND1, CTH, APP, HSPA5, QRICH1, UFL1, RNF175, USP14, SRPX, FBXO27, TMEM129, PARK7, PTPN1, RCN3, CREBRF, STUB1, LPCAT3, AKT3, SIGMAR1, FAF1, EIF2B5, GET4, NPLOC4, EEF2, ERN2, ATF6B, HERPUD2, NCK2, THBS4, BAG6, ERP27, SGTA, ALOX5, ATP2A2, P4HB, PIK3R2, CEBPB, RNF145, APAF1, UBAC2, TRIM13, MBTPS2, NUPR1, FIS1, MAN1C1, AKT2, STAT3, CDK5RAP3, TBL2, DERL2, ERP29, PTPN2, UFC1, RPAP2, AGR2, FBXO44, UFM1, JKAMP, AKT1, ERO1A, SIRT1, NIBAN1, PARP6, ANKS4B, UBXN10, CXCL8, PSMC6, SHISA5, UBE4A, TMED2, BCL2, UBA5, TMEM117, MARCKS, ERLIN1, ATG10, DNAJB2, UFD1, FBXO2, RNF103, WFS1, ATAD3A, UBE2G2, BAX, EDEM1, RNF183, COPS5, IKBKG, ERMP1, JUN, CREB3L3, UBXN1, HM13, SEC16A, SEC61B, TMUB1, BCAP31, OPA1, FUT1, SERINC3, DERL1, DNAJB9, UBE4B, SVIP, EIF2S1, UBXN2A, ERLIN2, SESN2, NCCRP1, BAK1, BFAR, TMEM258, HERPUD1, NFE2L1, ERN1, AIFM1, USP19, HSP90B1, AMFR, AUP1, PDIA6, OS9, RNF7, BCL2L11, RNF5, CREB3, SERP2, TTC23L, BRSK2, CANX, SIK2, TOR1A, CALR, SYVN1, PIGBOS1, BOK, CERT1, DAB2IP, RNF121, MARCHF6, TMX1, PIK3R1, TMBIM4, JAGN1, PDIA2, CFTR, SCAMP5, RTCB, PARP16, TMBIM6, BBC3, FOXRED2, XBP1, STC2, ASB11, CAV1, CLGN, PPP2CB, RASGRF1, RHBDD1, TRIM25, TXNDC12, MANF, TSLIG1, ATXN3L, MAGEA3, PDX1, FAF2, PDIA4, GRINA, RNF185, DDIT3, AFG2B, DDRGK1, RACK1, SDF2L1, CASP4, ATP2A1, AATF, ATF4, USP13, ANKZF1, UBE2J2, PIAS2, MAN1A1, TMEM238L, USP25, ABL1, PPP1R15A, BBS1, ITPR1, VCP, ALOX15, SGF29, GORASP2, ABCA7, CHAC1, ATF6, BHLHA15, TMEM67, UBQLN2, EIF4G1, HYOU1, FBXO17, PDIA3, GSK3B

Column: 12876_2026_5377_MOESM3_ESM.docx-0-Gene
Genes (10): SPARC, MGP, GADD45B, NPC2, IGFBP7, RGS1, THBS1, GAPDH, CXCR4, LY96
